Gene lists read by software from the paper's tables and supplementary files (Rummagene). Names were converted to human gene symbols, whatever the organism studied; row order is not kept.

Genes (24): ACTG2 ASCL1 CD44 DCX EMC7 ENO2 GFAP MAPT NES NEUROD1 NEUROG2 PAX6 PLP1 POU3F2 POU5F1 PSMB4 PTN S100B SGSM3 SOX1 SOX2 SOX3 TH TUBB3
Column: Table_1.XLSX-Table_S2-Gene
Caption: in PBS three times (5 min at room temperature), incubated with the primary antibodies (**Supplementary Table S1**)  Click here for additional data file

Genes (16): ASCL1 CD44 GFAP MAP2 NES NEUROD1 NEUROG2 PAX6 PLP1 POU5F1 PTN S100B SOX1 SOX3 TH TUBB3
Column: Table_1.XLSX-Table_S10-Unnamed_0
Caption: in PBS three times (5 min at room temperature), incubated with the primary antibodies (**Supplementary Table S1**)  Click here for additional data file

Paper: PMC10186475
